Gene lists read by software from the paper's tables and supplementary files (Rummagene). Names were converted to human gene symbols, whatever the organism studied; row order is not kept.

Genes (225): A2M, ABL1, AIFM1, AKT1, APEX1, APOE, APP, APTX, AR, ATF2, ATM, ATR, BAX, BCL2, BDNF, BLM, BMI1, BRCA1, BRCA2, BUB1B, BUB3, CACNA1A, CAT, CCN2, CCNA2, CDKN2A, CEBPA, CEBPB, CLU, CREB1, CREBBP, CTNNB1, DBN1, DDIT3, E2F1, EEF1A1, EEF2, EGF, EGFR, EGR1, ELN, EMD, EP300, EPOR, ERBB2, ERCC1, ERCC2, ERCC3, ERCC5, ERCC6, ERCC8, ESR1, FAS, FEN1, FGFR1, FLT1, FOS, FOXM1, FOXO1, FOXO3, FOXO4, GH1, GHR, GHRH, GHRHR, GPX1, GRB2, GSK3B, GSR, GSTP1, GTF2H2, H2AX, HBP1, HDAC1, HDAC2, HDAC3, HESX1, HIF1A, HMGB1, HMGB2, HOXB7, HOXC4, HRAS, HSF1, HSP90AA1, HSPA1A, HSPA1B, HSPA8, HSPA9, HSPD1, HTT, IGF1, IGF1R, IGF2, IGFBP3, IL2, IL2RG, IL6, IL7, IL7R, INS, INSR, IRS1, IRS2, JAK2, JUN, JUND, LEP, LEPR, LMNA, LMNB1, LRP2, MAP3K5, MAPK14, MAPK3, MAPK8, MAPK9, MAPT, MAX, MDM2, MED1, MLH1, MT-CO1, MTOR, MXD1, MXI1, MYC, NBN, NCOR1, NFKB1, NFKB2, NFKBIA, NGF, NGFR, NOG, NR3C1, NRG1, PARP1, PCMT1, PCNA, PDGFB, PDGFRB, PDPK1, PEX5, PIK3CB, PIK3R1, PIN1, PLAU, PLCG2, PMCH, PML, POLA1, POLB, POLD1, POLG, PON1, POU1F1, PPARA, PPP1CA, PRDX1, PRKCA, PRKCD, PRKDC, PROP1, PSEN1, PTEN, PTGS2, PTK2, PTK2B, PTPN1, PTPN11, RAD51, RAD52, RAE1, RB1, RECQL4, RELA, RET, RFC4, RPA1, S100B, SHC1, SIN3A, SIRT1, SIRT6, SNCG, SOD1, SOD2, SP1, SST, SSTR3, STAT3, STAT5A, STAT5B, STK11, SUMO1, TAF1, TBP, TCF3, TERF1, TERF2, TERT, TFAP2A, TFDP1, TGFB1, TNF, TOP1, TOP2A, TOP2B, TOP3B, TP53, TP63, TXN, UBB, UBE2I, UCHL1, UCP2, UCP3, VCP, VEGFA, WRN, XPA, XRCC5, XRCC6, YWHAZ
Column: pcbi.1000521.s001.xls-Sheet1-Aging_genes_and_their_reasons_to_be_selected_in_GenAge_downloaded_on_2008-5-1
Caption: to OMIM and GenAge, there are 1,438 genes related to aging or diseases (Supplementary **Table S1**)  Aging genes and their reasons to be selected in GenAge(0.03 MB XLS)  Click here for additional data file

Genes (114): A2M, AANAT, ABCA1, ABCA4, ABL1, ACAN, ACE, ACHE, ACTA1, ACTG1, ACTN4, ACVR2B, ADA, ADAR, ADRB2, ALPL, APOE, ARSL, BAAT, BMPR1A, C6, CACNA1A, CAV3, CEBPE, CPS1, CREBBP, CRIPTO, CRTC1, CRYAB, CUL7, CXCR4, DRD5, ERCC4, F2, FANCD2, FBXW4, FGFR3, FLNA, FLNB, FSHB, FTH1, G6PD, GJA1, GLI3, GLMN, GMPS, GNPAT, HADH, HBG2, HNF1B, HOXA1, HSPB8, IFNGR1, IGF2R, INS, JAG1, KCNQ4, KLF6, KLKB1, KRT14, LCT, LIFR, LRP5, MAPK8IP1, MBL2, MDM2, MECP2, MOGS, MYH2, MYH7, NAGA, NAT2, NDN, NOD2, NOS1, NOS3, NPHP3, NPM1, NR0B1, PAFAH1B1, PER2, PHB1, PITX2, POR, PQBP1, PRF1, PRKCG, PROP1, PTGDR, PTPN11, RAB27A, RFX5, RGR, RUNX1, SCN1B, SCNN1B, SERPINA3, SGCD, SLC3A1, SLC40A1, SLC5A1, STK11, TIMM8A, TMPRSS15, TPM3, TREM2, TTR, TWIST1, UCP2, USH2A, WNK1, WT1, XBP1, ZMYM2
Column: pcbi.1000521.s002.xls-Sheet1-Unnamed_1
Caption: there are 1,438 genes related to aging or diseases (Supplementary Table S1 and Supplementary **Table S2**)  Disease genes and their classification(0.06 MB XLS)  Click here for additional data file

Genes (112): ABCA1, ABCB1, ABHD5, ACTC1, ACTN3, ACVR1B, ADRB2, ADRB3, AFP, AGT, AIRE, AKT2, ALOX12B, AMH, APOH, APP, ATP7A, BCL10, BEST1, BMPR1B, BRCA1, C7, CACNA1S, CALCA, CBS, CCR2, CFTR, CIITA, CPT1A, DES, DIAPH2, DKC1, DLG3, EIF2B4, ERCC5, EYA1, F5, FANCE, FBLN5, FGFR2, FMR1, FSHR, G6PD, GABBR2, GALT, GLI3, GNAI2, GNAS, HEXA, HLA-B, HOXD10, IFNGR2, IL1B, INSR, INVS, JAG1, KNG1, KRIT1, KRT16, LDHA, LIG1, LRPPRC, MAP3K8, MATN3, MC1R, MEFV, MEN1, MLPH, MYH7, MYL2, NDUFS1, NEU1, NR4A3, NRAS, NSD1, NSMF, PAK3, PAX6, PDHX, PIK3CA, PLA2G7, PMP22, PPARA, PRNP, PROC, PTH, PTPN12, RAD54B, RET, RFXAP, RHO, RPGRIP1, SAT1, SCN2A, SCNN1G, SERPIND1, SHH, SLC12A1, SLC25A4, SLC34A1, SLC6A2, SPG21, TAL1, TG, TH, TTN, UBE3A, UCP3, USH1C, VHL, YWHAE, ZFPM2
Column: pcbi.1000521.s002.xls-Sheet1-Unnamed_2
Caption: there are 1,438 genes related to aging or diseases (Supplementary Table S1 and Supplementary **Table S2**)  Disease genes and their classification(0.06 MB XLS)  Click here for additional data file

Genes (113): ACADM, ACVRL1, AGRP, AGTR1, AGTR2, AK1, ALOX5, AMHR2, AMPD1, APC, APOA1, APTX, AQP1, AR, ARG1, ATP2A2, ATP2B2, ATP6V0A4, ATRX, ATXN3, BDNF, BRAF, C1QTNF5, C8B, CACNB4, CALCR, CCL5, CCR5, CD36, CFH, CHIC2, CIITA, CLINT1, CSF1R, CYP2C19, DLX3, DMD, DNM2, DPM1, EDARADD, EIF2B3, F7, FANCB, FAS, FBN1, FGFR4, FXN, FZD4, GATA1, GBA1, GJB2, GJB6, GNB3, GRK1, HEXB, HOXA11, HOXD10, HPS6, HSPB1, IL10, IL1RN, KRT17, LBR, LDHB, LIG4, MCOLN1, MET, MINPP1, MIP, MMP2, MYL3, NDRG1, NDUFV1, NEB, NKX2-1, NKX2-5, NR0B2, NR5A1, NTRK1, NUP214, OAT, PDX1, PLA2G2A, PMS2, POR, PPARG, PRKN, PROS1, PRPH, PTCH1, PTPN22, PTPRJ, RAI1, RFXANK, RUNX1, RUNX2, SCN4A, SCNN1A, SERPINA10, SFTPA1, SHOX, SLC22A5, SLC26A3, SLC3A1, SNRPN, SPINK1, TAL2, TGM1, THRB, VCP, VWF, ZIC2, ZIC3
Column: pcbi.1000521.s002.xls-Sheet1-Unnamed_3
Caption: there are 1,438 genes related to aging or diseases (Supplementary Table S1 and Supplementary **Table S2**)  Disease genes and their classification(0.06 MB XLS)  Click here for additional data file

Genes (114): ABCB11, ABCD1, ADCY10, ADD1, AGA, ALAS2, ANTXR2, AR, ARFGEF2, ASAH1, ATR, AVP, BBS2, BCHE, BDNF, BFSP2, BRCA2, C9, CD44, CDH3, CHRNA4, CLCN7, COL18A1, COL1A1, COL2A1, CTNNB1, CTSA, CTSC, CXCL12, CYBA, CYP11B2, DMPK, DNMT3B, DRD2, DUOX2, ECE1, EFEMP1, EIF2B2, F8, FANCF, FAS, FASLG, FH, FTL, FXYD2, GATA3, GBE1, GFI1, GHRL, GJB3, GTF2H5, HAMP, HFE, HK1, HNF1A, HOXA13, HOXD13, HPS5, HSPD1, HTR2A, IL2RA, ING1, INSL3, IRS1, KCNE1, KIAA0319, KRIT1, KRT13, KRT81, LDLR, LMAN1, LMX1B, MASP2, MKKS, MLH1, MLH3, MLLT10, MPO, MYOC, NDUFS6, NOS3, NUMA1, OCRL, PABPN1, PDHA1, PEX26, PHKA1, PHOX2A, PIKFYVE, PLAG1, PRKAG2, PRKAR1A, PTEN, PTPN11, RAD51, RB1CC1, RELN, RHAG, RLBP1, SCNN1B, SFTPB, SLC4A1, SLC6A8, SLC7A7, SMPD1, SOX10, SOX9, TEK, TNFRSF11B, TPO, TSPAN7, TYR, WAS, WHRN
Column: pcbi.1000521.s002.xls-Sheet1-Unnamed_4
Caption: there are 1,438 genes related to aging or diseases (Supplementary Table S1 and Supplementary **Table S2**)  Disease genes and their classification(0.06 MB XLS)  Click here for additional data file

Genes (110): ACE, ADRA2C, AGL, ALB, ALG9, APBB2, AR, ASL, ATM, ATP2A1, ATP6V1B1, AVPR2, BBS4, BCAM, BRIP1, BUB1, CA4, CASP8, CDK5RAP2, CDSN, CETP, CFTR, CHRNA4, COL10A1, COL1A1, COL1A2, COMT, CP, CYBB, CYP19A1, DCC, DISC1, DLG5, DRD5, DSP, DYSF, EDN3, EIF2B5, EMD, F9, FANCG, FOXC1, FOXO1, GABRA1, GC, GCK, GGCX, GOLGA5, GRHPR, HLA-B, HMBS, HP, HRAS, HSPG2, IHH, IL1RAPL1, IL2RG, IRF1, KCNH2, KCNJ11, KLK1, LAMA3, LEP, LIPC, MATN3, MN1, MPZ, MRE11, MYO15A, NCOA4, NECTIN1, NOTCH3, NPHP1, NRL, ODC1, OTC, PEX1, PEX3, PLEC, PML, PPOX, PSAP, PTCH1, RAB3GAP1, RAP1GDS1, RETN, RGS9, ROM1, RPS19, SCNN1G, SELP, SH3BP2, SLC12A3, SLC16A2, SLC22A12, SLC34A1, SPINK5, SPR, SYCP3, TGFB1, THBD, TIMM8A, TNF, TRA, TRHR, TRIM33, TYRP1, VSX2, XK, ZEB2
Column: pcbi.1000521.s002.xls-Sheet1-Unnamed_5
Caption: there are 1,438 genes related to aging or diseases (Supplementary Table S1 and Supplementary **Table S2**)  Disease genes and their classification(0.06 MB XLS)  Click here for additional data file

Genes (112): ABCC8, ACE, ADRB1, AGPS, AGXT, AKAP10, ANK1, APOA1, ARNT, ASS1, ATN1, AVPR2, BCS1L, BTK, BUB1B, CACNA1S, CAPN3, CASP10, CHM, CHRNB2, CIITA, COL1A2, COL2A1, COL3A1, COL7A1, COMP, CPN1, CRELD1, CSF2RB, CYP19A1, DDC, DDIT3, DES, DHH, DRD4, DTNBP1, EDN3, EDNRB, F10, FBN1, FLT3, FTL, GABRG2, GCGR, GCSH, GDF5, GNPTG, GPR143, GSDME, HMGA2, HMGCL, HNF1B, HRG, HSPG2, IGBP1, IKZF1, IL4R, IRF4, ITGA6, KCNJ2, LAMB3, LBR, LEMD3, LEPR, LHB, LHCGR, LMNA, MGP, MPDU1, MPL, MSH2, MTMR2, MVK, MYO3A, NDUFV1, NLGN3, OGG1, PC, PDCD10, PDE4D, PEX7, PLA2G7, PMS1, PPP1R3A, PRPF3, PSEN1, PTEN, RAPSN, RASA1, RGS9BP, ROR2, RP9, RXFP2, SHH, SLC2A2, SLC4A1, SMS, SOD3, STAT1, SUFU, TBCE, TCAP, TDP1, TFE3, TJP2, TNFRSF13B, TNNC1, TSC1, TSHB, TTR, TYROBP, XPA
Column: pcbi.1000521.s002.xls-Sheet1-Unnamed_6
Caption: there are 1,438 genes related to aging or diseases (Supplementary Table S1 and Supplementary **Table S2**)  Disease genes and their classification(0.06 MB XLS)  Click here for additional data file

Genes (109): ABCD1, ALG2, AP3B1, APOE, ARL6, ATP7B, CASP8, CASR, CAV3, CD3D, CEMIP, CNGB1, COL17A1, COL2A1, COL3A1, COL4A1, CPAP, CR1, CTDP1, CTSK, CUBN, CYP2C9, DHCR24, DIAPH1, DLC1, DLD, DMD, DNASE1, DRD5, EDN3, EDNRB, F11, FGD1, FGF10, FGFR2, FLT4, FOXL2, FOXP3, GCK, GP1BA, GPHN, HMGCR, ICAM4, IFNG, IL6, ITGB4, JAG1, KCNA1, KCNMB1, KDR, KIFBP, LAMC2, LHCGR, LPA, MATN3, MC3R, MED13L, MID1, MIF, MSH3, MSTN, MYH9, NCF2, NDUFV2, NLGN4X, NPHP1, NQO1, OFD1, OPCML, OPN1MW, PARK7, PAX2, PCBD1, PEX10, PICALM, PKP2, PMS2, PRPS1, PSEN2, PTPN11, PTPN22, RB1, RP1, RYR1, SEC63, SERPING1, SGCE, SIX3, SIX6, SLC2A4, SNCB, SPTA1, STAT1, TALDO1, TAP2, TFAP2B, TGFBR2, TNNI3, TOR1A, TRPC6, TRPM6, TSC2, TSHR, UCHL1, VAPB, VDR, WWOX, XPC, ZFHX3
Column: pcbi.1000521.s002.xls-Sheet1-Unnamed_7
Caption: there are 1,438 genes related to aging or diseases (Supplementary Table S1 and Supplementary **Table S2**)  Disease genes and their classification(0.06 MB XLS)  Click here for additional data file

Genes (109): ADAMTS13, AGT, ALDH2, APP, AQP1, ATM, AXIN1, B4GALT1, BCS1L, BRCA2, C1QA, CA2, CASP10, CD3E, CDH23, CHAT, COG7, COL2A1, COL5A1, COL9A1, COL9A2, CTLA4, CYB5A, CYLD, DAD1, DMBT1, DNAI1, DPYS, DSP, EDNRA, EFNB1, EGR2, ENPP1, F12, FCGR1A, FGF23, FGFR1, FKBP5, FSHR, GCH1, GDNF, GH1, GJA3, GJB2, GP1BB, HAVCR1, HEXB, HMOX1, IFNG, IGF1, IKBKG, IL7R, INSR, JPH3, KCNMA1, KCNQ1, KIT, LEMD3, LPL, LRAT, MALT1, MC2R, MC4R, MCM6, MITF, MRTFA, MS4A2, MSR1, MYOT, NECTIN1, NEFH, NKX2-1, NOD2, NOS2, NPC2, NPHP4, NPHS1, P2RX1, P2RX7, PAX3, PAX6, PAXIP1, PDHA1, PEX13, PLN, PPARG, PSAP, PTPRC, RBBP8, RETN, RP2, RTN4R, SCGB1A1, SCN4A, SHANK3, SNCA, SOX3, SPTB, TAPBP, TBX5, TFR2, THRA, TNNT2, TP63, TSPYL1, UMOD, VAPB, VEGFA, VLDLR
Column: pcbi.1000521.s002.xls-Sheet1-Unnamed_8
Caption: there are 1,438 genes related to aging or diseases (Supplementary Table S1 and Supplementary **Table S2**)  Disease genes and their classification(0.06 MB XLS)  Click here for additional data file

Genes (107): AGTR1, ALDOA, AQP3, ARSA, ATPAF2, AXIN2, BARD1, BLNK, C1QB, CACNA1C, CACNA1S, CD3G, CHRNA1, COL5A2, COL8A2, COL9A2, COL9A3, CYP11A1, CYP2C9, DDB2, DLD, DNAAF4, DTNA, ECM1, EGFR, EGR2, ELAC2, ELN, F13A1, FBLN1, FCGR3A, FGFR2, FOXP3, GABRB3, GATA1, GDNF, GHRHR, GJA8, GJB3, GLB1, GP9, HPRT1, IGF1R, IGHMBP2, IL10, JUP, KCNQ2, KIF1B, KRAS, KRT1, LGALS2, LZTS1, MAN2B1, MC1R, MEN1, MPZ, MSX1, MUTYH, NEFL, NIPBL, NLGN4X, NOG, NQO1, NR2E3, NTRK2, OCRL, P2RY12, PAX8, PDGFRA, PDHB, PDLIM4, PDX1, PEPD, PEX1, PEX19, PEX2, PHYH, PITX2, PLA2G7, PON1, PPP1R17, PPP2R1B, PRKN, PSTPIP1, PTPN1, RET, RPGR, RUNX1, SERPINA7, SGCA, SLC25A20, SNAP29, SOD1, SRY, SUCLA2, TCOF1, TKT, TLR4, TMPRSS3, TP53, TPM1, TRIM32, TSC1, TTR, WNK1, WT1, ZNF41
Column: pcbi.1000521.s002.xls-Sheet1-Unnamed_9
Caption: there are 1,438 genes related to aging or diseases (Supplementary Table S1 and Supplementary **Table S2**)  Disease genes and their classification(0.06 MB XLS)  Click here for additional data file

Genes (106): ABCD3, ACSL6, ALDOB, ALMS1, ALOX5, ALS2, AMN, ANOS1, ATP1A2, BAX, BCOR, C1QC, CAV3, CBFB, CD151, CD209, CD55, CD8A, CDC73, CDKN1C, CHEK2, CHRNB1, COL10A1, COL9A3, CP, CRX, CYP11B1, DKC1, DNAI1, ECE1, EIF2B1, ENO3, EP300, F13B, FGFR1, FOXC1, FSHR, GDI1, GJB6, GLDC, GNAS, GNAT1, GPC3, GPI, GYPC, HCRT, HESX1, HSD17B4, IFNG, IGF2, IGLL1, IL12RB1, IRF1, ITM2B, KCNQ3, KRT2, KRT8, LHCGR, LHX3, LMNA, MAD1L1, MCM6, MSX2, MTR, MXI1, MYH14, MYH9, MYO5A, NGF, NLRP3, NPHS2, NR3C2, OPTN, PAX2, PAX3, PCSK1, PEX5, PEX6, PFKM, PGK1, PLG, PON2, PPARGC1A, PRCC, PRKN, PTH1R, PTS, RNASEL, RPE65, SERPINC1, SERPINI1, SGCB, SOX3, SPART, SSTR5, TBX4, TBXA2R, TGIF1, TLR5, TNFRSF11A, TOP1, TSC2, TSG101, TTN, WNK4, WNT4
Column: pcbi.1000521.s002.xls-Sheet1-Unnamed_10
Caption: there are 1,438 genes related to aging or diseases (Supplementary Table S1 and Supplementary **Table S2**)  Disease genes and their classification(0.06 MB XLS)  Click here for additional data file

Genes (102): AGGF1, ALOX5AP, ALPL, ALX4, ANTXR2, ARHGEF6, ATP1A3, ATRX, BRIP1, C1S, CBS, CCND1, CD36, CDC73, CDH1, CFP, CHRND, CLCN5, CLDN1, COMP, CRYAA, CST3, CTSC, CYB5R3, CYP11B2, DSG1, EDAR, ELN, EMX2, ENPP1, EPHB2, EPHX2, ERCC2, FCGR3A, FGFR3, FLNA, GJB1, GLUD1, GNAI2, GNRHR, GUCA1A, GYPB, HLA-B, HS1BP3, HTR2A, IDUA, IFNGR1, IL13, INSR, IRAK4, IRF1, ITGA7, KCNE1, KIF5A, KRT18, KRT5, LIG4, LTA, MCFD2, MERTK, MLC1, MOCS2, MYC, MYO1A, NEUROD1, NFKBIA, NOS3, NPR2, NR5A1, NSD1, PAX7, PEX2, PEX7, PGK1, PKD1, PLAU, POLG, PRKAR1A, PYGM, RAB7A, RAD54L, RNF139, RPIA, RPS6KA3, SAG, SERPINA1, SGCD, SLC22A4, SLC4A4, SMARCB1, SOX10, SQSTM1, STAR, TERT, TNF, TNFSF4, TNNI2, TOP2A, TRIM37, TSHR, TYR, USP9Y
Column: pcbi.1000521.s002.xls-Sheet1-Unnamed_11
Caption: there are 1,438 genes related to aging or diseases (Supplementary Table S1 and Supplementary **Table S2**)  Disease genes and their classification(0.06 MB XLS)  Click here for additional data file

Genes (102): AICDA, ANK2, APOA1, ATP7A, ATXN10, BCL2, BPGM, C2, CD40, CDAN1, CDK4, CETP, CHRNE, COL4A3, CRYAB, CSRP3, CSTB, CYP17A1, DLX3, DSP, EIF2AK3, ELANE, ENG, ENPP1, EPM2A, ERBB2, ERCC5, ESR1, ETHE1, FANCL, FBLN5, FBN1, FGA, FGFR2, FOXP2, GFAP, GLRB, GM2A, GNAS, GPD2, GUCY2D, GYPC, HLA-DPB1, HLA-DRB1, IL12B, IQCB1, IRS2, ITGA2B, ITGB2, ITIH4, KCNJ1, KISS1R, KRT6A, L1CAM, LAMA2, LHCGR, LHX4, LITAF, LPP, LYST, MAML2, MECP2, MEF2A, MTHFR, MYCN, MYO6, NBN, NOG, NRTN, NTRK1, PCM1, PEX10, PEX5, PHEX, PIGA, PKD2, PKP1, PLP1, POMC, PPM1D, PRKCA, PTPRC, RASA1, RBP4, ROR2, RP1, RRAS2, RYR1, SGCG, SHH, SMO, SOS1, SPAST, SPINK5, STAT5B, TF, TNFRSF1A, TNNT3, TTC8, UMPS, UQCRB, VHL
Column: pcbi.1000521.s002.xls-Sheet1-Unnamed_12
Caption: there are 1,438 genes related to aging or diseases (Supplementary Table S1 and Supplementary **Table S2**)  Disease genes and their classification(0.06 MB XLS)  Click here for additional data file

Genes (102): ABCB4, ABCC8, ACE, APOA2, APOE, ARHGAP26, ARL11, ATXN1, BCL7A, BCS1L, BSG, C3, CD40LG, CDKN2A, CFH, CLCN5, CLDN16, COL4A4, COL6A1, CRLF1, CRYBB1, EDA, EFHC1, EPB41, ERCC6, ERCC8, EVC2, EWSR1, EXT1, EYA1, F7, FBN2, FBP1, FGB, FLNA, GAN, GJB2, GSN, GUSB, HBA1, HESX1, HTR2A, ICAM1, IL13, ITGB3, JAK3, KCNJ11, KCNQ1, KLK4, KRT6B, LDLRAP1, LMNA, LYZ, MECP2, MSH6, MTTP, MYH9, MYO7A, NF1, NOD2, NR3C1, NR3C2, NR4A2, OPN1LW, PAX6, PDGFB, PEX12, PEX26, PHKA2, PKHD1, PKLR, PLEC, PLEKHG4, PMP22, POR, PPARG, PRNP, PRPF8, PTCH1, PTCH2, PTF1A, RAC2, RASA1, REN, SH2D1A, SI, SMN1, SNCAIP, SOX18, SOX2, SPG7, SRC, TCAP, TGFBR1, THBD, TPM2, UNC13D, UNG, UROS, USH1G, USH2A, WT1
Column: pcbi.1000521.s002.xls-Sheet1-Unnamed_13
Caption: there are 1,438 genes related to aging or diseases (Supplementary Table S1 and Supplementary **Table S2**)  Disease genes and their classification(0.06 MB XLS)  Click here for additional data file

Genes (99): ABCC2, ACSL6, AIPL1, APOB, ASPM, ATXN2, BCR, BDNF, BMPR2, BTK, C4A, CD59, CEBPA, CFI, COL2A1, COL4A5, COL6A2, COLQ, CRYBB2, DCLRE1C, DCTN1, EPB42, ERCC2, ESR1, EXT1, EXT2, FANCA, FBN1, FCGR2A, FERMT1, FGA, FGG, FH, FLNB, GPC3, HBA2, HNF4A, HOXD4, HSD17B10, HSF4, HTT, JAK2, KCNE2, KIR3DL1, KRT9, L1CAM, LAMP2, LEMD3, LRP5, MAPT, MECOM, MFN2, MMP1, MMP3, MSX1, MTR, MYO7A, NF2, OPHN1, PAX9, PDGFRA, PEX13, PHGDH, PHKB, PLG, PNKD, POLG, POLH, POU1F1, POU3F4, PRKCSH, PRX, PTEN, RAG1, RDH5, RECQL4, REN, RPS6KA3, RYR2, SIM1, SLC2A1, SLC6A4, SMAD4, SSX2, SUMO4, SYN1, TBCE, TBX19, TGFBI, TGFBR2, THPO, TNFRSF10B, TNNT1, TRPS1, USF1, WAS, WNT3, XRCC3, ZNF365
Column: pcbi.1000521.s002.xls-Sheet1-Unnamed_14
Caption: there are 1,438 genes related to aging or diseases (Supplementary Table S1 and Supplementary **Table S2**)  Disease genes and their classification(0.06 MB XLS)  Click here for additional data file

Genes (97): ABCC9, APOC2, ARHGEF12, ATXN7, BCOR, BLM, BLMH, BMP15, C4B, CASQ2, CAT, CD2AP, CDH1, CDH23, COL11A1, COL4A6, COL6A3, CP, CRYGC, DAZL, DCX, ELP1, EPOR, ERCC3, FANCC, FCGR2B, FGD1, FGFR2, FLT4, FOXE1, G6PC1, GATA4, GHR, GLI2, GNAS, GNMT, HADHB, HBB, HLA-DQB1, HNF1A, HR, HRAS, IFNG, IGFALS, KEL, KIT, KRT10, LAMA3, LCAT, LIM2, MC1R, MCC, ME2, MTR, MVK, MYBPC3, MYF6, NBN, NDUFS7, NECTIN1, NLRP3, NME1, OPRM1, OSTM1, PDGFRB, PEX14, PEX16, PHKG2, PPARG, PPP2R2B, PRPH2, PRSS1, PTH1R, RAG2, SACS, SALL1, SCN4A, SCN5A, SERPINA1, SERPINF2, SLC12A6, SLC2A2, STAT5B, SYN2, TBP, TIMP3, TNXB, TPI1, TPM2, TRAPPC2, TRIM24, TSC1, UCP1, WFS1, WRN, ZAP70, ZBTB16
Column: pcbi.1000521.s002.xls-Sheet1-Unnamed_15
Caption: there are 1,438 genes related to aging or diseases (Supplementary Table S1 and Supplementary **Table S2**)  Disease genes and their classification(0.06 MB XLS)  Click here for additional data file

Paper: PMC2739292
